Paper: PMC3699305
Source: Rummagene, which extracts columns of genes from supplementary tables. Genes are given as human symbols even where the study used another organism, and not in the table's order.

Column: ott-6-713.nxml--Gene
Caption: (61.5%), CALCA (76.0%), CDH1 (76.0%), and HIC1 (92.0%) were found to be frequently methylated (**Table 2**)  Promoter methylation frequency for the 18 genes analyzed in osteosarcoma samples (pilot group n = 13 and total group n = 34) and in the normal control group (n = 4)Pilot groupHIC1CDH1CALCASFRP1p14ARFAIM1ESR1MLH1APCSOCS1RARBRASSF1ACDKN2ACCNA1GSTP1RB1DAPKTHBS1
Genes (17): CALCA, ESR1, SOCS1, CDH1, CCNA1, RARB, THBS1, MLH1, RB1, ACTB, HIC1, DAPK1, APC, CDKN2A, GSTP1, SFRP1, RASSF1

Column: ott-6-713.nxml--Genes
Genes (16): CDKN2A, ESR1, HIC1, SOCS1, DAPK1, THBS1, MLH1, GSTP1, CCNA1, CDH1, RARB, RASSF1, CALCA, APC, SFRP1, RB1
